Paper: PMC7804246
Gene lists read by software from the paper's tables and supplementary files (Rummagene). Names were converted to human gene symbols, whatever the organism studied; row order is not kept.

Column: 41598_2020_Article_80264.nxml--Gene
Caption: According to sex determining genes of other species18,19 and GO analysis, we screened 1**2**  List of important genes related to sex determination/differentiation in the H. cumingii transcriptomesSOX9DMRT1FOXL2SF1TRA2BMP2ZGLP1CYP17A1DACH2DPNSMC5SRD5A1
Genes (10): BMP2 CYP17A1 DACH2 DMRT1 FOXL2 SF1 SMC5 SOX9 SRD5A1 ZGLP1

Column: 41598_2020_80264_MOESM4_ESM.xlsx-Sheet1-Integrated_mRNA_and_miRNA_expression_profile_analysis_of_female_and_male_gonads_in_Hyriopsis_cumingii
Caption: by qRT-PCR. The primer sequences of mRNA and miRNA are shown in supplementary Table **3**  Supplementary Table 3
Genes (12): DMRT1 FERMT2 FOXL2 IFT81 LRGUK LRP2 PKMYT1 SF1 SOX9 SRD5A1 SYNE1 TDRD1
